Paper: PMC11137903
Gene lists read by software from the paper's tables and supplementary files (Rummagene). Names were converted to human gene symbols, whatever the organism studied; row order is not kept.

Column: 12906_2024_Article_4518.nxml-Table_1-Gene
Genes (8): ATR, CCNB1, CDC25C, CDK1, CDK4, CHEK1, GAPDH, PLK1
